Gene lists read by software from the paper's tables and supplementary files (Rummagene). Names were converted to human gene symbols, whatever the organism studied; row order is not kept.

Genes (7): ERBB3 GATA6 MEMO1 RAB18 RET STEAP2 TBK1
Column: 1471-2407-10-295.nxml--Putative_target_gene_s
Caption: The Affymetrix 6.0 SNP array was used to identify the genes amplified in PaCa 506**1**  Amplicon positions and affected genesMEMO1STEAP2RAB18RETERBB3IGFBP6STAT2STAT6MMP19MAP3K12TBK1GATA6MIB1RIOK3

Paper: PMC2927995
